Paper: PMC4575033
Gene lists read by software from the paper's tables and supplementary files (Rummagene). Names were converted to human gene symbols, whatever the organism studied; row order is not kept.

Column: pcbi.1004350.s001.csv--gene
Caption: 10−11, we identified a total of 43 genes to be drivers of colorectal tumorigenesis (**S1 Dataset**)  The driver gene list.The gene list is based on a Hitchhiking Index of 10−7 and is shown together with the output of MutSigCV. Columns: the gene name, the number of unique base pairs that contain non-silent mutations in coding regions, the number of unique base pairs that contain silent mutations in coding regions, the number of non-silent mutations in coding regions, the number of silent mutations, the p-value calculated by MutSigCV, and the q-value calculated by MutSigCV. The gene rank is ordered by q-value from the output of MutSigCV.(CSV)  Click here for additional data file
Genes (41): PCLO XIRP2 ADGRV1 TNXB AHNAK2 TP53 UNC13C UNC80 SYNE1 BRAF DNAH1 DNAH9 COL12A1 TTN LRP2 DNAH8 USH2A DST MUC5B DNAH5 ANK3 FAT4 RNF43 TMPRSS13 NEB APOB ZFHX3 FLG HERC2 KRTAP4-5 PIK3CA ERICH6B HMCN1 ABCA13 ARID1A CSMD2 EYS MUC16 CSMD3 APC DNAH2
